Paper: PMC12780689
Gene lists read by software from the paper's tables and supplementary files (Rummagene). Names were converted to human gene symbols, whatever the organism studied; row order is not kept.

Column: jgo-16-06-2827.nxml-Table_1-Gene_signature
Genes (6): AGT, AHR, PLA2G6, PTGS2, TNFRSF21, VDR

Column: jgo-16-06-2827-supplementary.pdf-0-Supplementary
Genes (36): ABCA1, ABCA3, ABCB1, ABCB11, ABCB4, ABCC2, ABCC3, ABCD2, ABCD3, ABCG1, ABCG5, ABHD5, ACACA, ACADM, ACLY, ACOX1, ACSBG1, ACSL1, ACSS2, ADIPOQ, AGT, AHR, AKT1, AKT2, AKT3, ALAS1, ALOX5, ANGPTL4, ANKRD1, APOA1, APOA2, APOA5, ARNT, ARNT2, ATG2A, ATG2B

Column: jgo-16-06-2827-supplementary.pdf-0-Unnamed_0
Genes (36): CYP24A1, CYP26A1, CYP27B1, CYP2B6, CYP2C9, CYP2E1, CYP3A4, CYP4A11, CYP4B1, CYP7A1, CYP8B1, EP300, ESRRA, ESYT1, FABP1, FADS1, FAM120B, FASN, FDFT1, FHL2, G0S2, GLIPR1, GLTP, GLTPD2, GPS2, GRHL1, HDAC3, HELZ2, HILPDA, HMGCR, HMGCS1, HMGCS2, HRAS, HSD11B1, LIPE, LPL

Column: jgo-16-06-2827-supplementary.pdf-0-Unnamed_1
Genes (34): MED30, MED31, MED4, MED6, MED7, MED8, MED9, MTF1, MTTP, NCOA1, NCOA2, NCOA3, NCOA6, NCOR1, NCOR2, NFYA, NFYB, NFYC, NPAS2, NR1D1, NR1H2, NR1H3, NR1H4, NR1I2, NR1I3, NR3C1, NRF1, OSBPL2, OSBPL5, OSBPL8, PDHA1, PEX11A, PITPNA, PITPNB

Column: jgo-16-06-2827-supplementary.pdf-0-Unnamed_2
Genes (36): PNPLA2, PPARA, PPARD, PPARG, PPARGC1A, PPARGC1B, PRELID1, PRELID2, PRELID3A, PRELID3B, PRKAA1, PRKAA2, PRKAB1, PRKAB2, PRKACA, PRKACB, PRKACG, PRKAG1, PRKAG2, PRKAG3, PRKAR1A, PRKAR1B, PRKAR2A, PRKAR2B, PTGS2, RARA, RARB, RARG, RETN, RGL1, RORA, RXRA, RXRB, SIN3A, SIN3B, SLC27A1
